Paper: PMC2771409
Gene lists read by software from the paper's tables and supplementary files (Rummagene). Names were converted to human gene symbols, whatever the organism studied; row order is not kept.

Column: v1.xml-Table_1-Wnt_genes
Genes (6): APC, AXIN1, AXIN2, CSNK1D, CSNK1E, GSK3B
